Paper: PMC7380564
Gene lists read by software from the paper's tables and supplementary files (Rummagene). Names were converted to human gene symbols, whatever the organism studied; row order is not kept.

Column: v1.xml-Table_1-ABC_transporter; v1.xml-Table_2-ABC_transporter; v1.xml-Table_3-ABC_transporter
Genes (5): ABCG8, ABCG1, ABCG4, ABCG5, ABCG2
